Source: Rummagene, which extracts columns of genes from supplementary tables. Genes are given as human symbols even where the study used another organism, and not in the table's order.

Genes (10): ABCG5, DEFA6, DUOX2, FOLH1, NPC1L1, REG1A, REG1B, REG3A, SLC6A14, SULT1E1
Column: main.nxml--Top_upregulated_genes
Caption: disease mechanisms, and potential biomarkers and therapeutic targets that were described in this manuscript. **Table 4**  Summary of the list genes that are the most upregulated and down-regulated in our meta-analysis of inactive Crohn's disease vs healthy control and active vs inactive Crohn's disease. Experimental log ratios are shownCPOGSTA1MEP1BSLC5A12RBP2GSTA2G6PCKCNJ13PCK1SLC13A1

Genes (10): CXCL1, CXCL8, CXCR2, FCGR2A, IL6, MMP1, MMP12, MMP7, PTGS2, TNFAIP6
Column: main.nxml--Unnamed_2

Genes (10): CA12, CD177, CLDN8, MCOLN2, MT1M, PAQR5, PIGZ, PRKACB, SLC16A9, SLC38A4
Column: main.nxml--Unnamed_4

Genes (10): CPO, G6PC1, GSTA1, GSTA2, KCNJ13, MEP1B, PCK1, RBP2, SLC13A1, SLC5A12
Column: main.nxml--Unnamed_6

Genes (163): ABCC2, ABCG5, ACKR4, ADGRG4, ADGRG7, ADGRL4, ALDOB, APOBEC1, APOC3, AQP10, ARG2, ATP11A, ATP5F1B, ATP6V0D2, BAMBI, BCO1, BHLHE41, BTN3A1, BTN3A3, C12orf75, CA12, CA13, CA7, CARD6, CASP1, CATSPERB, CD177, CD274, CDH3, CFB, CIDEC, CKB, CLDN8, CNTN3, CNTN4, CPM, CPS1, CSNK2A1, CXCL1, CXCL11, CXCL8, CYP2C19, DAAM1, DEFA5, DEFA6, DMBT1, DNAI4, DUOX2, ECM2, EMB, ENPP7, EREG, ERO1B, ESCO2, EXPH5, F11, FABP6, FAM169A, FNIP2, FOLH1, FRMD1, GBA3, GBP4, GBP5, GGH, GLDN, GPNMB, HAVCR1, HLA-DMA, HOXA2, HPS5, ICAM1, IFI44, IGFBP5, INSL5, ITM2C, KCNE3, KCNJ13, KHK, LCN2, MAB21L3, MCOLN2, MEP1B, MFSD2A, MLXIPL, MOCOS, MS4A4A, MT1M, MTSS1, MUC12, MXI1, MXRA5, NAP1L1, NCOA7, NETO2, NFKBIZ, NPC1L1, NPNT, NRP1, NT5E, NXF3, OLFM4, OSR2, OTC, PAQR5, PCDHA9, PDE10A, PEPD, PIGZ, PKIB, PLAAT3, PLB1, PLCB4, PLIN2, PLVAP, PNLIPRP2, POSTN, PRKACB, PRSS1, PTGDR, PXDC1, RAD51D, REG1A, REG1B, REG3A, REG3G, RHBDL2, RNF152, ROS1, RPSA2, SAA2, SAMD13, SAMD9L, SATB2, SCN9A, SCNN1B, SEC16B, SEC22C, SERPINA1, SLC16A9, SLC25A37, SLC26A2, SLC38A4, SLC5A12, SLC6A14, SOAT2, SOX6, SPAG1, ST6GALNAC6, STARD4, STMN2, SULT1E1, TIAM2, TLL1, TM4SF20, TMEM141, TMPRSS15, TMPRSS3, TNC, TRPM6, UBA6, VSIG1, VWF
Column: mmc1.docx-0-Symbol
Caption: Supplementary material

Genes (383): ABCB1, ABCC2, ABCG5, ACADM, ACE2, ACOX1, ACOX2, ACSF2, ACSL1, ADGRG6, ADGRL4, ADIRF, ADM, AGMO, AKR1B10, ANK3, ANKRD22, ANKRD36C, ANO6, ANPEP, ANXA1, ANXA3, ANXA5, APOA1, APOB, APOC3, AQP11, AQP9, AREG, ARG2, ARSJ, ASPA, ASPHD2, BCL2A1, BCL6, BDH2, BEND7, BHLHE40, BICC1, BST2, C17orf78, C1S, C1orf115, C3, C4BPA, CA3, CAPN13, CAV2, CCDC88A, CCL18, CCL2, CCL3, CCL4, CCN1, CCR1, CD160, CD163, CD177, CD274, CD44, CD53, CDC14A, CDH11, CDH13, CDHR2, CEACAM6, CEBPB, CEMIP, CFHR1, CHI3L1, CHP2, CIDEC, CLDN1, CLEC4E, CLIC2, CNGA1, CNKSR3, COL12A1, COL15A1, COL1A2, COL3A1, COL4A1, COL6A3, CPO, CREB3L3, CSF2RB, CSF3R, CTSK, CTSL, CUBN, CXCL1, CXCL10, CXCL6, CXCL8, CXCL9, CXCR2, CXCR4, CYBRD1, CYP2J2, CYP3A4, CYP3A5, CYP4F12, CYP4F2, DAPP1, DCN, DDC, DENND5B, DEPDC7, DHRS9, DNASE1, DOCK4, DPY19L1, DRAM1, DSE, DUOXA2, EFNA1, EMB, ENPEP, ENPP3, EPHX2, ETFDH, EVI2B, EXOC6B, FABP2, FABP6, FAM3B, FAP, FBP1, FCER1G, FCGR2A, FCRL5, FFAR4, FGF9, FGFR3, FLVCR1, FN1, FNDC3B, FPR1, G6PC1, GATM, GBA3, GBP1, GBP5, GDA, GDPD2, GJA1, GLIPR1, GLS, GLT8D2, GNA11, GPAT3, GPNMB, GPR183, GPR65, GPX8, GSTA1, GSTA2, GUCA2A, GUCA2B, GULP1, HAVCR2, HCAR2, HCAR3, HEBP1, HGF, HIF1A, HK1, HK2, HMGCS2, HOMER1, HSD17B2, HSD3B1, HSD3B2, HYKK, ICAM1, IDO1, IER3, IFI16, IFNLR1, IGFBP5, IGSF6, IL11, IL13RA2, IL1A, IL1B, IL1RN, IL24, IL6, INHBA, IRAK3, IRS1, ITLN2, KCND3, KCNJ13, KCNJ15, KHK, KLK11, KYNU, LAMP3, LCP2, LDHB, LEAP2, LGALS2, LILRA6, LILRB3, LIPE, LRRK2, LUM, LY96, MAF, MAOA, MAOB, MEP1A, MEP1B, MGAM, MLXIPL, MMP1, MMP10, MMP12, MMP7, MMP9, MNDA, MOGAT2, MRO, MS4A4A, MS4A8, MST1, MTHFD2, MTTP, MUC17, MUC4, MUC5B, MYOF, MYRFL, NAALADL1, NAMPT, NCKAP5, NEBL, NGEF, NLRP6, NOX1, NPC1L1, NR1H4, NR4A3, NUCB2, OSMR, OTC, P2RY13, P3H2, PALS1, PARM1, PBLD, PCDHA9, PCK1, PCK2, PDE4B, PDZK1IP1, PECAM1, PEPD, PHLPP2, PHYHIPL, PI3, PIM2, PLA2G12B, PLA2G7, PLAAT2, PLAU, PLAUR, PLEK, PLIN2, PLS3, PLXNC1, PNLIPRP2, POSTN, PRKG2, PTGR1, PTGS2, PTPN13, PTPRC, PTPRR, QKI, QPCT, RAB17, RAB31, RARRES1, RBKS, RBP2, RGS1, RIPOR2, RMDN2, RRAS2, RUNDC3B, S100A11, S100A8, S100A9, S100P, SAMSN1, SAT2, SCAMP5, SCIMP, SCIN, SELL, SERPINE1, SLAMF7, SLC13A1, SLC15A1, SLC19A3, SLC1A1, SLC22A5, SLC23A3, SLC25A15, SLC2A14, SLC2A2, SLC35G1, SLC36A1, SLC39A4, SLC39A8, SLC3A1, SLC51A, SLC51B, SLC5A12, SLC5A9, SLC6A4, SLC7A9, SMPD3, SNX10, SOAT2, SOD2, SOX6, SPINK4, SPP1, SPTLC3, SRGN, STBD1, STC1, STX11, SULT1A1, SULT1A2, SULT1E1, SULT2A1, TAGAP, TASL, TCN1, TFF1, TGFBI, THBS2, TIAM2, TIMP1, TINAG, TLR2, TLR4, TM4SF1, TM6SF2, TMEM154, TMEM229A, TMEM25, TMEM252, TMEM41A, TNC, TNFAIP2, TNFAIP6, TNFRSF11B, TREH, TRHDE, TRIM29, TRPS1, TUBAL3, TWSG1, UBD, UGT2B7, UNC93A, VCAM1, VCAN, VIL1, VIPR1, VNN2, VSIG1, VSIG10, WARS1, WNT5A, WWTR1, XPNPEP2, ZEB2
Column: mmc1.docx-1-Symbol
Caption: Supplementary material

Paper: PMC9576970
